Paper: PMC6055005
Gene lists read by software from the paper's tables and supplementary files (Rummagene). Names were converted to human gene symbols, whatever the organism studied; row order is not kept.

Column: main.nxml--Cluster; main.nxml--Cluster_no
Caption: community (Biofilm formation and Quorum sensing) systems enriched with adjusted P-values below 0.045 (See **Table 2**)  Functional characterization of clustersC1C2C3C4C5C6C7C8C9C10C11C12
Genes (8): C12orf57, C2, C3, C4A, C5, C6, C7, C9
